Gene lists read by software from the paper's tables and supplementary files (Rummagene). Names were converted to human gene symbols, whatever the organism studied; row order is not kept.

Genes (39): INTS2, XPO7, TTI1, CAND2, TNPO2, TMEM160, SLC39A11, MTOR, COG8, CDK5RAP3, DOLK, UTP20, HIP1R, IPO7, COG2, COG3, GCN1, CIP2A, XPO6, COG1, COG7, ATR, HEATR3, ORC4, USP22, XPO5, TNPO3, NUP85, PI4KA, CD274, COG5, STAG1, XPO4, ATM, MINPP1, THADA, PDS5B, SAAL1, PRKDC
Column: 41392_2018_22_MOESM1_ESM.docx-0-Gene_name
Caption: The interactome of PD-L**1**  Supplementary Materials

Paper: PMC6160488
